Gene lists read by software from the paper's tables and supplementary files (Rummagene). Names were converted to human gene symbols, whatever the organism studied; row order is not kept.

Genes (5): AKT1, EGFR, ESR1, HSP90AA1, SRC
Column: dddt-19-1945.nxml-Table_1-Target

Paper: PMC11920635
